Paper: PMC11511630
Gene lists read by software from the paper's tables and supplementary files (Rummagene). Names were converted to human gene symbols, whatever the organism studied; row order is not kept.

Column: NIHMS2028845-supplement-1.pdf-1-Unnamed_6
Genes (13): KMT2C KRAS ZFHX3 LRP1B FAT4 BRAF KMT2D TP53 CREBBP NF1 FAT1 PTPRT PIK3CA
